Paper: PMC7480005
Source: Rummagene, which extracts columns of genes from supplementary tables. Genes are given as human symbols even where the study used another organism, and not in the table's order.

Column: 41586_2020_2712_MOESM8_ESM.xlsx-Experiment_1_EC_fraction-Unnamed_7
Caption: All single-cell analyses were performed using the Seurat package in R (v.**2**)  Supplementary Table 2: Summary and source data for single-cell RNA-sequencing experiments
Genes (1330): PRKAR2A TRAPPC2L ESAM RAD51AP1 METTL26 E2F1 EFNA1 FOXM1 RRM2 PTP4A2 MBTPS1 HIF1A SVIL PCDH12 EIF5A POLR2F NDRG1 ACTN1 NQO1 MAP7D1 ADSL GGCT SRSF7 PAICS PDLIM1 CENPU MXD3 ECE1 C12orf57 COX6A1 NRP1 VPS28 SYF2 TRIB3 TWF2 PARP1 IGFBP4 TSPAN8 FGD5 ITM2B RPL18A CDK4 RRAGA ISG20 FILIP1 HYAL2 AKT1 BMPR2 ADRM1 PBK CCT5 SRP14 MRPL22 RAPGEF1 BST1 MMP14 PRDX4 DYNLT1 IQGAP1 GDF15 UBE2T AP2S1 SMCO4 RPS28 EIF3A PRDX1 RALA TSPAN7 MMP2 FAM111B HINT2 SKIC8 CCDC34 PGAM1 HADHB DIPK2B LYVE1 SERPINB1 FLNA LSM3 PHGDH EZH2 PLPP3 RNF103 MRPL21 MYH10 MAP1LC3B CCNA2 SUMO2 RAB11A MRPL52 LGMN CCT7 TMEM123 RPS12 NDUFAB1 PCNA REXO2 ATF3 CTBP1 DHFR CDCA4 SLC7A1 HMOX2 SGO1 PSMD14 MT-ND2 CSE1L CPD SETX HMGN2 SH3PXD2A MTDH DDX42 IVNS1ABP ZNF706 PLOD1 RFC2 IL32 UQCC2 RPL32 LARP1 RAB5C PPP1CA SNRPD2 TSPAN15 NDUFC2 SLBP FOSL1 BCAP29 FANCA ATP6V1F PSMA7 MYCBP2 HLA-E RFC1 ALDH1A1 CTSL TM9SF3 EIF6 PDGFB THBD MTHFD2 NUCLEOLIN ACVRL1 RBBP4 NANS NRIP1 PA2G4 HSPD1 APLP2 FTL OCIAD2 BIRC6 FBL CCDC14 DDX39A CYP46A1 CDCA7L DYNLRB1 AHCYL1 POLR2J EIF3M CENPM CFL1 HAUS1 DYSF SSBP1 DSN1 PSMA1 DCTN3 CENPN HNRNPA2B1 SLC38A2 DUT TIMP3 HSPE1 TM4SF1 SPCS2 EIF1 ELAVL1 USP1 HEXB HEY1 PRDX5 SLC20A1 ARL2 BTG1 TUBA1A EFNB2 UBE2C PSMB3 GASK1B CENPE TEX30 ODC1 ATP1A1 IFI16 CDH5 SSR2 SPACDR PALD1 NUDT1 C12orf75 LRRC32 POLR2K CD99 HECTD1 EEF2 WSCD1 COMMD3 RNASEH2B PSMB4 CSRP1 CSTB PHLDA2 NCAPD3 FAM111A ACTA2 MCUB ADD1 NME1 RASSF2 MDH1 ADM RPS19 SKP1 ECH1 SNRPF TRIAP1 MTRF1L LMNA IDH1 TMEM204 PPIA GSTO1 FLT4 ACTB ATP5F1B MTCH1 UQCR11 CDKN3 DNAJC8 EFEMP1 CD9 NOL7 CTDNEP1 S100A10 RHOC DTYMK SDF2L1 KIF20B GPX1 TIPE1 WDR76 MDH2 DYNC1H1 DDAH2 TOMM22 FMNL3 CALM2 ESCO2 TCF4 ATP5MF HTRA1 RDX ETFB KIF1B FNIP2 KIF22 GAPDH RNF144B BCL6B NAV1 TP53I3 PRC1 HNRNPA3 BRCA1 UQCRB HGSNAT YWHAG LAMB1 TRIM28 ATP6V0E1 SAE1 ESM1 SLC43A3 MELK SELENOM DYNC2I2 NDUFB11 CHMP2A RPN2 GADD45GIP1 ATP5IF1 CLIC1 ACAT2 NUDT21 DNMT1 PIN1 CCN1 PSMA3 PLXND1 AKAP13 AURKB RAB32 UXS1 NOTCH4 NETO2 HMGN1 AIMP1 RCN1 TGFB1I1 TUBA1B PSMB2 NR2C2AP CDS2 EVA1A PSMC4 HNRNPAB POLR2J3 TAOK2 EMC3 NUTF2 NDUFS7 TUBB4B TMEM160 ECM1 CCT2 POLR3K IER5 ODF2L COMMD4 MTCH2 MMP1 HNRNPA1 NDUFB8 CMTM3 TRAPPC1 ANP32B H2BC5 NUDC MTSS1 UBE2D3 RAP2A SOX18 GANAB PRDX2 USP34 JARID2 POLR1F H2AZ2 S100A13 PGK1 TTC1 RPL3 CST3 RPS27L SLC25A37 ARCN1 PUF60 MT-ATP6 MRPL51 PCLAF CAPZA2 PCDH1 CISD2 ZKSCAN1 SMC4 VWF PFDN2 RFC4 RAD21 CLPTM1L RPA3 ADAM15 AKR1B1 GMFG STC1 SMC3 COX5B MALSU1 HNRNPD TMEM59 COPS6 NDST1 TCF19 SCML1 FABP4 CNN3 RNF213 REEP5 ENG FBXO22 IK DCAF7 CLEC2B YEATS4 LAMTOR5 FAM174B KDM5B TGM2 RPL36AL PPM1G SS18L2 RHNO1 ANAPC16 LBH CKLF PTPRG PTPRE HLA-C COL21A1 MT-ND5 HMMR NDUFA9 TFPI2 LMNB1 ENTPD1 TMEM259 MAP3K3 CLEC14A PLP2 LMNB2 ICMT CSNK2B TPI1 SSR3 GSTM3 NECAP2 SVIP PROX1 CAVIN3 FKBP3 NDUFS2 ADAM19 RPL21 SH3BGRL HPRT1 ESD NDUFB6 CENPK EPAS1 TMED9 CNIH4 GJA1 BBLN COL4A2 TM2D2 B4GALT5 HDAC7 XPO1 PSMD8 MRPL13 PTTG1 RBBP7 CCNE2 TXN EIF2AK4 EGR1 SYNGR2 DSTN ATP5PF MKI67 PDPR CCNB1 SF3B6 KPNA6 NOP56 PLIN2 ABL2 TSPAN18 OCIAD1 NDUFA8 SNRPB BIRC5 RGS5 TNFRSF12A TACC3 FGFR1 NHERF2 CKS2 EXOSC8 IL16 DTNBP1 COX8A CD151 SMC1A ARHGAP18 NUCKS1 MEF2C SPTBN1 MSMP GPX8 MYL12B KPNA4 RANBP1 PEA15 MZT2B CLSTN1 NTN4 CDC6 MRPL32 GPX4 TMSB10 ALDH2 TRAPPC4 TXNDC17 NAA10 PPDPF RPA1 NFIB PAXX ANXA2 BUB3 TJP1 ORMDL2 B2M PDE2A KITLG NSD2 EIF3G SRGN HMGB1 FDXR ATP6V1E1 MT-ND6 STT3B GET3 SEC62 ELK4 PTPRM HNRNPA0 NDUFB10 TMEM147 RASIP1 GIMAP7 CDC20 NPM1 PREX1 RAD51 OGA CDKN1A PSMA4 DPYSL3 CALM1 PSMB5 H4C3 TBC1D16 UQCRFS1 HACD3 HNRNPM CREM AP3D1 ADI1 SF3B5 TECR FXYD3 RAPH1 CA4 RPL39L NECTIN2 HSP90B1 SELENOS TMBIM6 SCP2 MANF IFITM2 SIVA1 AFF4 RPL36 HNRNPDL GNG11 SMS ATP5F1A FZD4 ACLY TMEM97 SERTAD1 PSAP TMEM50A FLNB MCM6 TMEM230 ROBO4 IKBIP KALRN ATRAID PRRC2B CD81 MYL12A CXCL1 UBC STMN1 GOLM2 IER3 RAB13 IMP3 SUPT4H1 CTSD NOTCH1 UBXN4 RB1 CARHSP1 MICOS10 CAPZB TMEM106C FKBP1A ACYP1 LTBR PGAP6 PROCR DAPK3 RPS13 SULT1C4 TM4SF18 PMP22 MYBL2 DDIT3 CD55 FAM219A JPT1 KRT18 PGF CCT4 PRKDC HMGA1 CD82 ARPC5 PODXL PHLDA3 MGST2 DEGS1 RPS27 RBM8A TUBB6 PFN1 FXYD5 SRSF3 CDC37 EMP2 KRTCAP2 S100A11 BAX MAP1B TLNRD1 PCMT1 SQSTM1 UBE2L3 PPIC TMEM205 SH2B3 TLN1 VCP IGFBP3 PYCARD PSIP1 ZFP36L2 CD59 RPS8 HLA-B MYL6 CAMSAP2 RPL12 EBNA1BP2 VRK1 HSPG2 TPM4 STAT3 CTNNAL1 FZD8 SPRY1 UHRF1 AGFG2 CBR3 CFAP20 NDUFA12 SUB1 ATP5PD CTNND1 EHD3 SNU13 MBNL1 ILF2 SYNE2 CYB5A PSME1 KTN1 PPP1R7 TMEM163 PDE4B ATP1B3 LDHB ACTG1 C14orf119 RASGRP3 PPIB MRPL15 COXFA4 PPP1R15A PRPF8 HDAC2 HNRNPF LAMP2 BRCA2 PTPN11 DPM1 UFD1 SIRPA GLRX3 NDUFB2 FCGRT MARCKSL1 SUMO1 TFF1 RNASEH2A LMO2 CDC50A AIMP2 ADGRL4 EIF3E HSP90AA1 PRDM1 CTSA LRP10 MMADHC PRXL2A MKNK2 UQCRC2 VASH1 ELK3 SRP9 FDPS NUDT4 PSME2 CYCS TEDC1 NUF2 RND3 RPS5 CDK12 NAA20 LXN TIMP1 ITGA5 ISG15 DHRS7 MMRN2 SKA2 NIT2 LDHA GOLGB1 CKS1B ANKRD17 PSMC3 TGFBR2 TANC1 PIM3 MCTS1 RPN1 AHNAK RPS24 CALU MYCT1 KIF19 RPLP1 TOP2A TXNIP C21orf58 CCND3 SSB COX5A CACYBP RNF19A PPP4C EDN1 SHCBP1 PKM RAN ENO1 FANCI POP7 MGLL MRPS34 MIB1 SF1 RTRAF PHACTR2 RAB31 ATP2B4 PSMA5 PDHB EMP3 EIF3I TP53INP2 GYPC ID3 LRRFIP1 MT-CO1 SUCLG1 SMAGP FYN DYNLL1 HMGB2 LPP MTUS1 RPL29 SPC24 NCAPH EIF3D SNX6 MT2A UBE2S RNF7 CXCR4 SLC35E4 ALDOA FAM43A NDUFS5 IDH2 PLVAP TPM1 FEN1 SPC25 YWHAH SNRNP25 ZNF22 UACA TXNRD2 TUBA1C MRPL17 ARPC3 HSPA5 PXDN H2AZ1 IGF2BP2 KLHDC8B RSRP1 GRN ZC3H15 ERP44 RGS3 KPNA2 ORC6 SRSF2 CYSTM1 ANLN TMBIM4 APLN XRCC5 EMC4 S100A6 CYC1 KIDINS220 COPE SLC3A2 MAST4 ARL15 GNAS CTSB SNX3 FSCN1 COX7B ISCU GIMAP8 SGO2 ADAR TCEAL9 FEZ2 PTMA WFS1 SNRPB2 SMAD1 PITPNA HM13 RPS14 LMAN2 ATP6V0B IFI27 XRCC6 NDC80 RABAC1 LSM5 CSRP2 QSOX1 LAMTOR2 H2AX CLTA SAP18 KNL1 TMEM181 SSR4 PHPT1 NRGN CD320 MAPK1 ARGLU1 KDM5A HOMER3 MZT1 EIF3K DRC11 EPHA2 GLIPR2 AP2M1 RNASE1 SPHK1 PIEZO2 ZNF451 GNS CIB1 SORBS2 EID1 SNX2 PSMD6 PSMG1 TFF3 TNFSF10 COL4A1 RPL37A DNAJC15 GTSE1 CD93 VAMP5 PRDX6 NUCB2 CHAF1A SOCS3 GMNN SERF2 PSMD4 BLOC1S2 UBB ACTR2 MAD2L1 DDB1 SNRPG MT-ND4 ACE RPL10A ID1 MAP3K11 SERINC3 TBCB JUN ZMAT3 SNRPD1 TPX2 CBX5 IDH3B NRP2 BZW1 DNAJC9 UBL5 CAPNS1 SEC13 SAT1 ARHGDIB TP53I11 ARF4 TBC1D9 GINS2 ARHGEF7 SOX7 ADGRF5 SLC43A2 C6orf62 CLSPN ITGB1 SOX4 SLIRP ATP5PO IFITM3 SDCBP ERH GSTK1 HAT1 LOXL2 ARHGAP29 DDOST DAD1 GGH EMG1 PSMD7 TFPI MCM3 PTGES3 JUP NUSAP1 BARD1 ERP29 MCM4 BCL2L12 P2RY1 ARPC1B CALR CHST15 EIF4A3 NPDC1 BPTF NEIL1 RBX1 RGS12 HMGB3 RPL6 NCKAP1 P4HB MYO10 RHOB NDUFV2 HLA-A RANBP2 CHST1 SLC12A2 GSN DNAJC5 DBI PSMB7 H3-3A PGM2L1 ARHGAP21 EBP CENPW ITGA6 ATP5MC3 GIMAP6 PEBP1 SLC23A2 ATF4 CHMP5 MDK CUL3 BNIP3 NDUFAF3 NDUFA1 CALM3 TTYH3 ASF1B JAG2 MYL6B MGST3 ECHS1 CENPF EIF4A2 MYO6 NDUFB4 MCM10 CISD1 TYMS LRPAP1 GSTP1 QKI SLC4A7 PERP BSG SEC14L1 CORO1C ATAD2 CTDSPL ARHGAP27 RPS29 HSP90AB1 C1orf54 VDAC3 ZWINT NT5DC2 ATP5F1C CCT6A DECR1 SNRPD3 CDK1 SLC25A11 UCHL1 POLD3 RGS10 RPL26 PNP EMC7 CDH13 INPP5D PSMC2 SH3BP5 GIT2 SRI EMP1 STAB1 TAGLN2 CD47 ZC3H11A SPCS1 RALB SCARB1 CENPH CEP15 KPNB1 ICAM2 ARL6IP1 WARS1 DPYSL2 SFPQ DEK TCEAL4 CAV1 CSNK1E RNH1 KIF5B SMC2 FABP1 SEMA4C CKAP2 DARS1 ATP6AP2 CDC123 KBTBD11 IGF2R SDHB PDCD6 SLC25A5 CLDN5 RPL14 ID2 TOP1 TMPO TRIM56 SRP72 MED31 CCT8 GDPD5 AGPAT2 NRIP3 MORF4L1 PDCD5 MRPL47 PSMA2 UBE2A ATP5PB RSL24D1 TPT1 NID1 SNAI2 PRSS23 ACTN4 DDRGK1 NCAPH2 PXN EIF5 FABP5 CFAP298 TUBB ITGA2 TUFM REG4 RHOA EFCAB14 VIM MYDGF PSMD13 MAGOH INHBB ADA COMT TXNDC9 GHITM ARL3 MT-CO2 UBE2N PTBP1 RNF181 SCUBE2 MMP15 POLR2G GNA11 DEPP1 CDC45 PRMT1 GLG1 SNRNP200 TPM2 SMAD5 UBE2I KCNJ2 DNAJB11 ANXA1 NUDT5 GIMAP4 ANGPT2 CALD1 SOD1 ELOC GABARAPL2 PTPN14 PCNP LGALS1 MYO1B EIF4G1 RPL27A MYC SELENOW CKB LAPTM4A CCNB2 ZNF503 ANXA5 PSMB1 ZFAND5 PHB1 DDB2 BCAP31 CDCA5 IMPDH2 YPEL2 NDUFB3 RRM1 RFLNB PSMC5 ARHGEF15 HIPK2 CCNY MRPL14 CCT3 COPS3 PLAGL1 LSM4 PARK7 FTH1 NFIA NASP BACE2 PALMD ANXA6 DOCK9 PDIA3 MESD RPL4 MCL1 TIE1 LSM2 CHMP4B MAGED2 THBS1 DCXR PDLIM4 PBDC1 CAPN2 FLT1 UQCR10 RPL31 KDR CCND1 MCM5 CYBA GADD45A AKR7A2 TUBG1 UBE2H FSTL1 PCBD1 RTN4 GTF2H5 BTG3 ITPKB ATRX TIMP2 TUBA4A JAM3 CCN2 ATP6V0D1 UQCRC1 ASAP1 ENY2 AKAP12 PIK3C2B NAP1L1 SERPINB6 PHLDA1 HSPA8 FADS1 ITGB3BP S100A16 HSPB1 PSMC1 TSPO DST GDI2 DNAJA1 NDUFS3 PLEKHO1 EIF4A1 PDIA6 RPS6KA2 GNG5 MAGT1 TXNL1 HELLS POMP BRI3 RBM17 COPS5 PSMB9 FAM107B MCM7 ARL6IP6 ASRGL1 NDUFB9 SHC1 TJP2 JAK1 PSMB6 BCL2L1 LIG1 TMEM248 CD63 CCL14 LAPTM4B HNRNPH3 VSIR TALDO1 MAP4K4 PHF19 SPARC ARPC2 NAGK MGMT NIFK STIM2 PLXNA2 PECAM1 TK1 IFT25 VPS29

Column: 41586_2020_2712_MOESM8_ESM.xlsx-Experiment_2_EC_fraction-Unnamed_7
Caption: All single-cell analyses were performed using the Seurat package in R (v.**2**)  Supplementary Table 2: Summary and source data for single-cell RNA-sequencing experiments
Genes (1233): RPS6 MTRF1L FUS ARCN1 MAPK1 TTC1 CENPN WARS1 SPARC FCGRT IVNS1ABP PARP1 ANXA2 TSPAN13 C1orf54 PPIB CDK1 SSR3 GGH RPS23 GNG11 FIS1 FOXF1 MESD OST4 PEG10 GTSE1 PSMA4 EMC7 STX3 SPCS1 ENY2 SERBP1 MDK SRSF11 RPS12 FMNL3 RPL6 LARP1 RMND5A PTPN12 ARL6IP1 MPLKIP ARL15 CDK4 RPL23A CD93 FLT4 ATP2B4 TFDP1 PSMA3 VASH1 CRIM1 LAPTM4B SNRPD3 SPDL1 SPG21 PRSS23 RDX RPS10 CCDC34 CKLF CYSTM1 CENPW UBE2Z PRCP ZWINT B4GALT5 SHC1 ATP6V1E1 SLC43A3 PCBP1 DYNLT1 SMC4 GIMAP8 SCP2 NRP2 MCM3 TSPAN7 HNRNPA1 NPDC1 SFPQ EGLN1 SEC63 UNC5B ARHGDIB EEF1B2 B2M KRTCAP2 PIK3C2B TYMS TIMP2 MGST2 NDUFAB1 CSNK1A1 ARPC3 RPS6KA2 MYO10 NUDT4 PTP4A2 NKTR HMGN5 TECR PSMB7 NBR1 RPL23 PLPP3 EI24 RPL4 CLTA S100A16 LAMTOR2 JUNB PODXL NRGN CIB1 MEIS2 DUT PPP4C EIF4A3 RAPGEF5 HMGA1 TNFRSF10C H3-3A SRSF2 GYPC TALDO1 CHD9 SELENOS CCNB1 ELAVL1 RASGRP3 TPM2 CCL14 HSP90AB1 EEF2 PHLDA1 MYCT1 EZR CAV1 ATP5PF CTSA DKK3 LSM4 CNOT7 RCN1 ATP5IF1 CWC15 BIRC5 LAMTOR5 PLOD1 RNF145 ASRGL1 BCAM NBEAL1 POMP C14orf119 KIF1C VWF LBR SSR2 RTL8C RPL10A NRIP3 DHRS7B WWTR1 DAB2 PLVAP CCZ1 RBBP4 ALDOA ATP5PO SMC2 SLC25A6 CCT8 DLGAP5 TXNL1 CMTM3 PDIA6 GSTO1 FLT1 STARD3NL TXNL4A G3BP1 PHF19 MZT2A ZFP36L2 SLC25A39 CYBA CDK11B MRPL22 TUBB REXO2 SPRY1 HMGB1 RPL41 APH1A ZKSCAN1 ADA SRGN KIAA1191 PGAM1 NDUFB3 RABAC1 STK25 NISCH PSMB6 VRK1 MTDH ROCK2 ESM1 RPL36A TMEM50A SWI5 RABGAP1 SGO2 SRP14 RPL21 RPL18A S100A6 ZFP36 NDUFS5 MYL12B HEBP1 LIMD2 SEC61A1 RPS3A RRM1 COX17 TGM2 IDH1 SLC12A2 ATP2A2 SOD1 NOTCH4 GADD45A ETS1 PSEN2 ESAM CKAP4 DOCK6 LENG8 HMGB2 ARHGEF15 RASSF2 UQCC2 MAP4K4 FOXM1 NAP1L1 STAB1 RGS5 MAD2L1 ZFAND5 UPP1 RPS26 CCT7 TCEAL9 HNRNPU MRPL27 ECM1 PLXNA2 NUDT5 TPRKB GRINA BTG1 DAPK3 CD151 COMMD9 COXFA4 RTRAF PGP RPS18 SPCS2 AFAP1L1 BOD1L1 DDX39A ATRX TOP1 ANP32B MRPL43 RPL9 UBE2S DYNC1LI2 TXN PCLAF POMZP3 HSP90B1 RHEB RPS27A ROCK1 ARL4C HLX PSMB3 ACTN1 COX7B RPL8 MORF4L1 MAP7D1 CALM2 TOP2A CXCR4 HES4 FKBP3 NR2F2 KHDRBS1 CBX1 MGAT4B NDUFC2 ACE ATP5F1E EMC9 IGFBP4 MT2A SNRPG MRPL14 CBX6 DNAJA2 APLN PSIP1 NUDC PRKDC SAT1 RAB13 PSMD8 PSMA1 TGFB1 MFNG BCL2L12 INSR LRPAP1 RPL12 BAX ITGB3BP TRA2B KCNJ2 DNAJA1 COL4A1 LIMK2 PBK TMED3 CENPM SERP1 TBCB SLC25A5 TSPO FTH1 SERPINB6 MAT2A SF3B2 TUSC2 MMRN1 TLK1 TAOK2 MCFD2 EIF4B GFM1 RHOB AHNAK ATP5F1B NSRP1 CAVIN2 COX6A1 MZT1 LAPTM5 CDC42SE1 MZT2B UACA SHROOM1 DYNC1H1 SRPX VBP1 ATP5MC3 ANP32E ZFP36L1 PARVB TSPAN15 ARF3 HMGB3 RPS15A BAG6 TRMT112 USP47 GSTM3 KPNA2 BTBD3 TMCO1 AGFG2 RBMX JAG2 SCGB1A1 ENO1 ANKRD11 ERH JCAD EEF1D PDCD6 RPS9 RAN MYL12A RPL7 CCNY DNAJB11 CENPU NACA JPT1 AKR1A1 VPS13C CALM1 DDAH2 KDR SLC2A1 ATP6V0D1 MYADM VPS29 DCTN3 CHCHD2 SULF2 HINT2 MAP4 MIS18BP1 VDAC3 ENG DST CAVIN1 ZNF706 GIMAP7 MDH2 MSMP PXDN MMP1 TMEM59 SMC1A NDUFB6 SH3BP5 BCAP31 FABP4 ASPM TMEM165 S100A13 MAN2A1 MAP3K11 SNRPB2 RHOC UFD1 MDH1 UCHL1 SERPINB1 SCARB1 CTNNA1 MICOS13 DNAJC15 SLC23A2 RPL32 PABPC1 TMEM106C SPC24 RPL27 CISD3 EDN1 H2AX FLNA MVB12A TSLIG3A SPAG7 TOMM22 KLF10 TAF7 UBALD2 GRN CHST1 FTL LAPTM4A TUBB4B CHCHD10 MAGOH TRIM28 RBCK1 RPL24 TEX30 COL5A2 CKS2 GMNN AHCYL1 ZNF207 ADPRS TMEM51 STMN1 MYL6 SNRPD1 SAE1 CCT5 MMP15 RAB31 ARL2BP EFNA1 INHBB PET100 UBC RNF181 CSE1L CCNA2 NDUFV3 PSMD13 ELOC CENPH VGLL4 NID1 BCAP29 TCF4 TK1 RFLNB TERF2IP UBL5 PSMB8 DBI PCNA HNRNPH1 SHISA5 PDCD5 LMNA GIMAP4 SSB SLC7A1 SRP9 DBN1 TPR RPL35A LBH NDUFB11 EMC3 HLA-A SAP18 TTC3 MXD3 UXS1 ABCG2 PSME1 FRG1 HMOX2 DLGAP4 TIMM8B DHFR RPA3 RAB11A LIPA ZNF22 CTSL DYNLL1 MTUS1 LTA4H ZMAT3 GATA2 CCT3 HNRNPH3 UROS CENPK SERINC5 TMEM248 ATP5F1C CKS1B RPS13 ATP6V0E1 EXOC7 SZRD1 PLSCR1 SDF4 FAM107B LSM3 NUFIP2 CGGBP1 REEP5 EMC10 SEC14L1 PRRC2B CD63 CHST15 SNX3 RPS2 C12orf75 PRDX4 FAM50A NDUFC1 MMP2 FKBP2 IQGAP1 ETS2 DOCK9 CSNK2B IPO7 MAP1B POLR2L IFIT2 DLL4 ADAMTS4 CCND1 FOXP1 SNRPF CALD1 AAMDC MIEN1 ACADVL FZD8 NT5DC2 TM4SF1 TUBG1 TPX2 DEPP1 FOS RNF144A EIF4H RPA1 ARPC2 NDUFA6 TUBA1B MAGED2 GFOD1 PSMD2 COPE PCDH12 NOL7 NDUFB4 RPS17 PFDN6 PIN4 HMMR CSNK1D SAP30BP PSMD7 PHGDH IKBIP SEMA6B PDIA3 BCL6B CENPE P2RY1 ADAMTS7 GADD45GIP1 COX6C HERC2 RBM8A SOCS3 SUMO2 NECTIN2 XRCC6 NDUFB9 F2R SPATS2L CCN1 ANXA6 BEX4 SVIP A1BG SF3B6 ALDH1A1 AKAP12 CDKN3 RPL29 RTN4 IGFBP7 NSD2 RAP2B EFNB2 PBRM1 IFITM2 PTPN14 MYO1B ANGPT2 CALM3 PRAF2 RPS24 ETFB YPEL2 FILIP1 MCAM RPL11 RAB1B SQSTM1 TFPI ROBO4 WDR26 PSMC5 TMEM258 SIVA1 HP1BP3 MCL1 DNAJC8 HSPB1 PPM1G SKA2 XRCC5 COX5A ADGRF5 TPI1 NCOA7 NDUFS4 PGF BNIP2 B3GNT5 RWDD1 PSMA5 TIMP1 RNASE1 CDCA4 RAD21 RAB4A GJA1 ASAP1 SARAF MGMT SKP1 MTCH1 HEXA SLC45A4 GRB10 ICAM2 MEAF6 POLR2F C2CD2 MAP2K3 HSP90AA1 EFCAB14 PSMA2 RBBP7 MED31 PLXND1 FAAP20 NCAPD2 RPL31 CYB5A PROCR TSPAN14 RPL15 MT-ND6 KCNA5 UBE2T SRRM1 ARPC1A DHRS7 RPL3 ALDH9A1 THBD PCMT1 MGST3 RPL36AL CDC20 NDUFA12 NDUFA9 MYDGF ARID4B TUBA1C CTSB DAD1 MARCKS SH3TC1 ARHGAP18 EID1 NDFIP1 RPL26 H2AZ1 TSC22D1 PSAP SDCCAG8 BLCAP CTSC SUMF2 ELK3 RPS16 FABP5 PTMA CBX3 PSMB5 KGD4 PGK1 KRT18 PTGES3 MRPS18C HNRNPA2B1 RPL18 RPL22 TUBA1A NANS HLA-C AP1B1 NASP RPS4X GIPC1 LDHB INO80C FBH1 DTYMK RRM2 H2AZ2 FLNB TSPAN18 TACC3 PECAM1 PRC1 PHPT1 CUTA TP53INP2 KCTD12 SLC38A1 LTBP1 DDRGK1 UBE2J1 NDUFB8 PSMC4 FAM43A FNBP1L ITGA6 CYP46A1 MICOS10 RSU1 CCDC167 STARD7 FRY WDR83OS CA4 MLXIP SSH2 KIF20B IP6K2 LMNB1 DMAC1 COX7C ADAM19 EIF2S3 ID1 EXOC5 NME1 RGL1 CST3 ATP5PD HSPG2 WFS1 KIF4A MT-ND1 CAMTA1 CENPF MRPL21 ABRACL CBX5 IDH2 ATP5MC1 UROD RPL27A GSN DCK EIF2S2 PSMC1 THBS1 PDLIM4 TMPO RBMS1 SDCBP KTN1 ATP6AP1 PLD3 ANXA1 COX4I1 ZC3H11A RANBP1 SPRY4 HLA-E DNAJC7 HYAL2 HSPA8 AURKB IFI27 SSBP1 PSMB9 SMTN ATAD2 RNF19A JUN CLU SSR4 USP53 SPNS1 SOX7 TAGLN2 NAV1 PCSK7 FGFR1 CD9 DDX3X P4HB LSM5 PTBP3 EMP1 UBE2L3 PLEC CMIP NDUFB1 RPS8 PPIA CLDN5 ZEB1 PHF20L1 RPL38 ADGRL4 ILF2 HDAC2 TIMP3 GET3 CISD1 KIF22 NUSAP1 CARHSP1 NRP1 TP53I11 ATP5PB PSMA7 PA2G4 GCNT2 HSD17B10 GNAS HNRNPR KNL1 DEGS1 TRIB3 FYN SLTM GMFG SNRNP25 RPL13A HMGN1 SPC25 CD276 DCXR METTL26 EIF3B HACD3 TXNDC17 CEP55 HAPSTR1 DUSP1 ARL6IP6 HLA-B CTSD HSBP1 RPS14 CDC123 HOMER3 UBE2C CD59 SAMD12 CDC50A ANLN KDELR1 PFDN2 NDUFA13 CTNNB1 GSTP1 HADHA CTNNBIP1 NFAT5 CLEC14A MYBL2 PAFAH1B2 SEC62 FSCN1 SQLE NDUFA1 RB1 APRT CTNNAL1 NDST1 STAT3 POLR2G PPIC NOP10 TMA7 MMP14 ARMCX3 KRT8 HMGN2 MRPS26 PDCD6IP MGAT1 PRPF40A CKAP2 CNIH4 SLC25A3 MANF LDHA VPS28 ACTB POP7 RPL39L ATP6V0B NPAS2 CCN2 SPTBN1 REEP3 CD47 UBXN4 RAB10 SSH1 SNRPE RPS27 VOPP1 MRPL47 RPS27L GDF15 YIPF3 PSMB1 KLHDC8B COPA RPL13 SRSF3 CALU OSTC RPN2 MLEC CLSPN SNRPB CARD16 RPL22L1 QSOX1 COX5B ARHGEF7 FAM124B RSF1 TIPE1 TDRP NAPA NDUFAF3 EHD3 ARMCX2 YPEL3 HSPE1 EEF1A1 HNRNPAB RPS5 SCARB2 RAB7A TUBB6 CFL1 IK PSMB4 ARHGEF12 MED19 TMEM9B IFNAR1 HNRNPM TXNIP ACLY MKI67 NONO RPL5 SREK1 TPM1 ATP5MK S100A10 TCF7L1 ITM2B PSMB2 KIF19 NUCKS1 LMNB2 EPN2 DNAJC9 SMC3 MRPL51 GBA2 TP53INP1 BUB3 DYNC2I2 TM4SF18 PIEZO1 HES1 ZYX RPL28 UBB PLK1 AURKA SYNGR2 MRPS14 TAPBP SH2D3C TMEM163 UQCR11 PSME2 CCNB2 SON NDUFB7 H4C3 CGNL1 VAMP8 SIRPA ITGB1 IGFBP2 PFN1 MTCH2 TPT1 CD55 LY6H GAPDH LRP10 AP2S1 MAPRE1 EIF6 DEK SURF4 PSMC3 SLC44A2 TMOD2 ARL6IP5 PHF14 FDPS LDB2 AIMP1 NDC80 SERPINB9 SYF2 EPHA2 NUCLEOLIN LGALS1 TMED9 TCEAL4 CD164 SH3PXD2A MMRN2 IFI16 IFITM3 OAZ2 HELLS RNASEH2A RBX1 AKAP13 KPNB1 COX8A TLN1 RAC1 VAMP5 YBX3 CKAP5 ODC1 LRRC32 SMS GOLM2 RPS7 PREX1 NDUFS7 RPL34 ATP5MF SELENOM PRRC2A LXN ADAM10 TTYH3 CREM RPL14 CAVIN3 RPS3 HEY1 FN1 COMMD4 NDUFB2 RAPH1 PALD1 HNRNPA3 ETV5 MTSS1 P3H1 CDC25B PTGFRN MCM7 CLIC1 TMEM98 HTRA1 EIF3A GNAI2 ECHS1 RPL37 ATP1B3 NAGK COL4A2 PRMT1 RPL7A ORC6 PSMD4 PRDM1 ISG15 IER2 TMSB10 ATP5MJ STC1 LRP5 JAM3 ADRM1 KPNA6 S100A11 PRDX2 PRDX1 PIM3 EFNB1 GDI2 TGFBR2 SRI HEXB PARK7 NDUFS3 DNMT1 EIF1 HSPA5 UQCRC1 NDUFA3 RNH1 SAMHD1 ASAH1 SLIRP CEBPZ SNU13 CMTM6 TNFSF10 PKM PHB2 PTTG1 CSNK1E SELENOW RGCC BTF3 KIF5B CCT2 SRSF7 SH3BP2 PRPF8 EDIL3 RBBP6 RPS29 IGFBP3

Column: 41586_2020_2712_MOESM8_ESM.xlsx-Experiment_2_epithelial_fractio-Unnamed_7
Caption: All single-cell analyses were performed using the Seurat package in R (v.**2**)  Supplementary Table 2: Summary and source data for single-cell RNA-sequencing experiments
Genes (580): RPS27A SMOC2 BTG1 RBM8A PERP ALDOA FTL ARPC1B ZNF511 KRT8 TACC3 SPC25 QTRT1 PLK1 FUS SPINT2 CCL15 TGIF1 LY6E MYO10 NOP16 BEX2 GSTO2 NPC2 PPIA MKI67 BOLA3 BEX3 ATP5MK CDCA3 PRMT1 H2AX ATP5F1C CTNNAL1 S100A14 MT1X EIF3L CFD CLDN4 PRSS22 CDKN3 YWHAQ NDUFB2 LMTK3 CENPE CENPW DEGS2 C6orf15 AGR2 KIF4A PRELID1 TXN ANLN GABARAPL2 FIBCD1 CKS2 H2AZ2 TESC ZG16B HLA-C HNRNPDL FBXO2 DDT CLDN7 CKAP2 IER2 MRPS5 PBK TUBA1B H2AC6 PKM CLIC1 NASP COX17 GCHFR SERPINB1 RBBP7 PDCD5 PSME2 PCBP1 UQCRQ APP MSLN CD24 NUCKS1 CENPV NICOL1 GLUL TNFRSF12A FDPS GDE1 RCN1 HNRNPD CA6 CEP55 UBE2C ZFP36L1 GPR155 EZR TPM3 PPDPF INHBB UBXN1 RPL22L1 S100A4 MARCKSL1 S100A16 HSP90AA1 EIF4EBP1 PAICS PLEKHB1 HOXB9 MT-CYB AREG OCIAD2 MRPL12 CD63 RPS24 S100A6 PAXX HMGCS2 FTH1 MAP1LC3B ARPC5 MT-ATP6 ID3 HSBP1 SMC4 TUBB4B MAL2 DTYMK RGS10 SNRPG GTSE1 ANP32B C12orf75 CYCS TSPAN8 MGLL TPM1 SNRPB IFI27 ATP5MF HES6 CCNB2 PCNA RPS14 NDUFAF2 HMGN2 TRAPPC6A DBI EXOSC8 TMEM59 SLIRP SELENOM SNRPE EBP RAD21 SAT1 CDCA8 GPA33 MVP SELENBP1 ATP6V1G1 ETS2 ARPC1A SH3BGRL3 PTK7 TRMT112 RNASE1 ZWINT RANBP1 SERPINA1 IL32 ANXA3 SEZ6L2 FABP1 NKD1 SNRPA1 GDF15 TBCA RPS17 HSPA8 GSN EIF3E PPP1R1B SLC2A1 PCBD1 TMEM139 MDK NMU AKR7A3 IGFL2 RNASEH2C HMGA1 MRPL18 RBP1 NOP56 AK1 NQO1 GJB1 MCM3 PTGES3 RPS23 SIVA1 PNRC1 UBE2I MZT1 CCT5 BTG2 CNPY2 LGALS1 LGALS4 TOP2A COMTD1 CENPF H1-4 UQCC3 FBL NFAT5 ACTB PRAP1 ENC1 CKLF KRT19 TMEM176B PRSS23 TAX1BP1 PHGR1 YPEL3 H3-3A CDK1 CLDN2 RNPS1 MRPS21 CDCA5 SNRPD1 KDELR2 ASS1 MTLN PDIA6 TUBG1 NDUFS6 MRPS26 MTHFD2 TXNIP NEU1 SLC3A2 UBE2T DDX39A HES1 H1-2 YPEL5 TSPAN1 IL18 SMC2 CENPH RRM2 POLR3K SLBP WASHC3 CARHSP1 DEK TPM4 FOXM1 BUB3 MT-ND1 CST3 SBDS TPX2 CTSD MRPL52 ANXA11 DUT RPS15A TSC22D1 SLC1A5 PHLDA1 HSPE1 MCM7 LSM4 CKS1B LSM3 TSPAN5 FABP5 GGCT SLC12A2 COL9A3 PTMA CCN2 HSPD1 UBC DYNC2I2 BCL2L1 RAN MT1E ADIRF KRTCAP3 PRDX1 TRIM28 DNAJC9 CALM2 TK1 RHOBTB3 SGO1 PTTG1 LGALS3 PRDX5 MRPL22 SFPQ ATOX1 LCN2 TMEM54 PMAIP1 ASF1B CMSS1 PDLIM1 EPHB6 QPRT PFDN2 SRSF7 DCTPP1 TM4SF1 CDC20 TUBA1C LYAR CST7 NBL1 PSAT1 TMSB4X SRSF2 H2AZ1 CLTB EEF1A1 SELENOS MZT2B DNPH1 SPINK4 RPS4Y1 DNMT1 TCP1 AURKA JPT1 NME1 KRT18 HSPH1 GPX2 ANXA2 COX8A DHFR AURKB SLC1A4 ITGA6 DYNLL1 VPS29 NPM3 UQCC2 PIMREG SLPI CAPG TMEM106C TACSTD2 CLU MRPS34 IFI27L2 GMNN ACTN4 HNRNPAB RNASEH2A SDHC PPM1G RBCK1 CCND2 PPP1R14D UCP2 GADD45GIP1 LYZ NUCLEOLIN PRSS2 NUSAP1 FXYD3 PSAP RNF43 ABCB1 RDX CD99 TMEM176A NOX1 PDXK ACAT2 IER3 RHOB PHLDA2 H4C3 KLK10 IFITM1 H3-3B RPL12 SRSF3 KIF22 CD9 S100P HOXB7 GRN BIK MIS18A POLD2 BIRC5 JUN NUDT1 FABP6 NCAPH PROX1 HMGB1 MAP1B CAVIN3 NOTUM PROM1 PRSS3 GSTK1 FGF19 CENPA LMNA MRPL16 PCLAF HOXB8 TUBA4A MAD2L1 MGST3 CIRBP NAA38 SSR2 ID1 TMEM219 PSMA7 KLK6 HLA-A CYC1 FCGRT CACYBP HMGB2 ORAI3 OAZ1 ENO1 ATP5MC3 SOX4 COX5A TM7SF2 IP6K2 KPNA2 FOS SMC1A FUOM CYSRT1 MISP PCCA C19orf33 EFHD2 EIF3J FLNA MT2A ARL6IP1 MRPL33 MRPL51 BEX4 CGREF1 PA2G4 EMP1 POLE4 SNRNP25 MGST1 NAP1L1 LDHA TMEM141 FHL2 EHF LBR TMPO PSIP1 WFDC2 KLK1 CENPM SCD SRP9 NOP10 CENPN UBE2S CCT2 SMIM24 MYDGF FEN1 PCSK1N RABAC1 TRA2B DCBLD2 HLA-B BMP7 SOD1 IFITM3 CALM1 SNRPF NPM1 ATF3 S100A11 PLP2 GTF3A CBX5 RFC3 CCND1 HINT1 RPS29 TUBA1A FERMT1 INSIG1 RRM1 NHP2 ATP5MC1 FDFT1 HNRNPA3 TMED2 RPL13 ZKSCAN1 HNRNPA2B1 EIF2S2 TGFBI PRC1 HMGB3 METTL9 CLDN10 BBLN CDX1 EEF2 TUFM TAGLN2 CD74 EIF3F CA9 H1-3 RAMP1 SARAF TFF2 DMAC1 GLRX CCNA2 NSA2 CHCHD10 TFF3 ACTG1 MYL6B IGBP1 CIB1 ANXA1 RPL26L1 TYMS RPL23A GPRC5A MT1G CTNNB1 TOMM40 HMMR ORC6 CCNB1 MT-CO1 CCDC85B NDUFB8 ERH STMN1 SACK1D RPLP1 H2AC20 PPA1 GINS2 S100A10 ID2 SFN TUBB KLK7 EREG GUK1 RPA3
